Gene lists read by software from the paper's tables and supplementary files (Rummagene). Names were converted to human gene symbols, whatever the organism studied; row order is not kept.

Genes (11): BAX, CCN1, CCN2, COL1A1, COL1A2, GAPDH, MMP2, MT-CO2, RUNX2, VCAN, YAP1
Column: 10020_2023_767_MOESM2_ESM.xlsx-Sheet1-S1_The_primer_sequences
Caption: in gene expression. Primer sequences used in the analysis are provided in Additional file **2**  Additional file 2. The Supplementary Table 1: the primer sequences of qRT-PCR

Paper: PMC10720156
